Source: Rummagene, which extracts columns of genes from supplementary tables. Genes are given as human symbols even where the study used another organism, and not in the table's order.

Genes (7): CDH2 FN1 GAPDH MMP2 TWIST1 VIM ZEB1
Column: mmc1.docx-0-Gene

Paper: PMC10972813
